Paper: PMC10316791
Source: Rummagene, which extracts columns of genes from supplementary tables. Genes are given as human symbols even where the study used another organism, and not in the table's order.

Column: Table_2.XLSX-TFs-Unnamed_1
Caption: Click here for additional data file
Genes (27): FOXL1, ELK4, TFAP2A, EN1, POU2F2, E2F1, NR3C1, RUNX2, NFYA, FOXC1, ELK1, PPARG, GATA2, NOBOX, EGR1, PRRX2, TFAP2C, SRF, NR2F1, GATA3, MEF2A, PDX1, YY1, E2F6, HINFP, HNF4A, STAT3

Column: Table_1.XLSX-Supplementary_Table_1-Table_1_Aging-related_genes_derived_from_the_Human_Aging_Genomic_Resources
Caption: Click here for additional data file
Genes (306): PRKCA, PTPN1, TERF2, CDKN2A, HTRA2, YWHAZ, PCNA, RPA1, BUB1B, PDPK1, TBP, ATR, UBB, PTK2, PYCR1, HMGB1, PDGFRB, HSPA1A, PSEN1, AGPAT2, JAK2, MAPK3, EP300, HTT, PML, STAT5B, JUN, TNF, RET, MAPT, LEPR, PRKDC, SUN1, SIRT3, GRB2, CDKN2B, HIF1A, AR, MT1E, LEP, NFE2L2, NOG, CDK1, TOP2B, E2F1, MAX, CDK7, HELLS, IL7, ERCC8, APTX, HSPA8, S100B, BLM, GPX4, ABL1, APEX1, JUND, FOXO3, NFKB2, SUMO1, UCP3, PPARA, TOP2A, PTPN11, UCHL1, HSPA9, VEGFA, HOXB7, MED1, SHC1, PROP1, EPOR, LMNB1, IRS1, FOXM1, IRS2, HMGB2, MTOR, MLH1, MIF, BMAL1, STAT3, MAPK8, FGF21, RAE1, RAD51, SPRTN, RECQL4, GHR, HESX1, HDAC3, PPARG, HOXC4, HSPD1, UCP2, H2AX, NFKBIA, WRN, POLB, FOXO1, PIN1, NR3C1, HDAC2, CACNA1A, EIF5A2, GHRH, GRN, EEF2, CTNNB1, GH1, IL7R, PPP1CA, RAD52, CHEK2, KL, PIK3CA, FLT1, CTF1, BMI1, SQSTM1, GSTP1, PRDX1, NBN, IGF1, SLC13A1, SIN3A, UBE2I, CLOCK, PCK1, GCLC, MAPK9, SOCS2, NGFR, ERCC1, MAP3K5, SOD2, TERT, NUDT1, CCNA2, HIC1, FOS, MT-CO1, HSPA1B, PCMT1, BSCL2, GHRHR, BCL2, PLCG2, GPX1, GCLM, NFKB1, IGF1R, SIRT7, GSTA4, BRCA2, PDGFB, HSP90AA1, SOD1, GSK3A, EGF, SERPINE1, MDM2, NGF, MXI1, INSR, PTGS2, FGF23, POLG, ATF2, CETP, AIFM1, CNR1, APOE, UCP1, LMNA, TP53, GDF11, TXN, PIK3R1, EFEMP1, BDNF, VCP, GSR, CLU, FEN1, EGFR, MAPK14, TFAP2A, HBP1, ERCC5, ZMPSTE24, SP1, TRAP1, PDGFRA, ERCC2, STUB1, BUB3, DDIT3, DGAT1, TP63, PAPPA, MXD1, FGFR1, PTEN, MYC, FOXO4, ADCY5, TGFB1, PPM1D, TOP3B, CREB1, TOP1, XRCC6, ERCC6, BAK1, IFNB1, RICTOR, CDKN1A, POLD1, HDAC1, COQ7, TP73, EMD, TPP2, TERF1, C1QA, DLL3, CSNK1E, EEF1A1, XRCC5, SST, RELA, EPS8, SNCG, TFDP1, GSK3B, IGF2, GSS, PIK3CB, CDC42, CAT, ARHGAP1, PPARGC1A, POU1F1, PEX5, PTK2B, ERBB2, APP, IGFBP3, A2M, LRP2, NRG1, NCOR2, DBN1, FAS, EEF1E1, STK11, ATP5PO, PARP1, SIRT6, STAT5A, IL2RG, SDHC, SSTR3, AKT1, CEBPA, CEBPB, KCNA3, PMCH, INS, CREBBP, XPA, GTF2H2, APOC3, IL6, ESR1, SIRT1, IKBKB, NFE2L1, ELN, HRAS, PLAU, PON1, TCF3, IL2, ERCC3, RGN, RB1, ATM, MSRA, BAX, ERCC4, TP53BP1, TAF1, HSF1, POLA1, AGTR1, TRPV1, EGR1, IGFBP2, NCOR1, BRCA1, CISD2, PRKCD, CCN2
